Paper: PMC12450228
Gene lists read by software from the paper's tables and supplementary files (Rummagene). Names were converted to human gene symbols, whatever the organism studied; row order is not kept.

Column: 415_2025_13387_MOESM8_ESM.xlsx-Sheet1-Unnamed_1
Genes (18): PDYN TBP PRKCG ATXN1 ELOVL4 FGF14 AFG3L2 SPG7 POLG PMM2 SACS SYNE1 TWNK RFC1 NAGLU GALC ATXN3 CACNA1A
